Paper: PMC10104878 (part 76 of 99)
Source: Rummagene, which extracts columns of genes from supplementary tables. Genes are given as human symbols even where the study used another organism, and not in the table's order.

Column: 41419_2023_5788_MOESM3_ESM.txt--Unnamed_575
Caption: on five independent GBM expression datasets for all the human TFs [33] (Supplementary Table **S2**)  Supplementary Table S2
Genes (164): EIF4E2 PSAT1 TSPO2 MC2R EMC1 KCNQ2 ADCY4 PGC SULT1B1 SMCP MUC5AC SULT2A1 ZNF771 DKC1 ATP1A4 CLDN3 P2RX6 HMHB1 CASP4 PAGE4 PDPR GNL2 SIX1 GJA3 ZNF804A TMX4 CSNK1A1 CD1C CABP5 CCL26 KCNT1 PPFIA3 RPL30 ZNF213 IER3 ADAT3 TM4SF20 DRP2 FHIP1A WNT6 TNFSF11 NCR1 TCF15 CTTNBP2 FBXO38 DNAJC14 QRICH2 SLC34A3 CASKIN1 SV2A RPGRIP1 SMC2 CLDN17 CRHR1 MNMIP1 LLGL1 GPRC5D PTBP1 ITGA7 ACOT11 SOFU1 SPATA2 NHERF4 ARHGAP44 TNP1 MIP TMEM74B KLK14 PLA2G5 PLPPR2 HAT1 FAM163A PHF20 HBE1 VPS13B LRCH2 HILPDA SLC4A9 URB1 NTRK2 RANBP17 TENT5A PLEKHM1 PLEKHG3 ADCY10 KRT4 TULP2 KCNH1 CALCA SLC13A3 LINGO3 PCDHGC4 INPP5J DIPK1A LTB4R2 HNF4A FEZ1 PDIA2 HRH3 MPZ SLC7A10 WWTR1 BARHL1 HAP1 UGT2B28 FXYD2 GYPB ANKRA2 RPLP2 HDGFL1 VIP SLC27A2 FCN2 SLC22A14 AGBL3 FRMPD3 TAPBP RARB HTR6 KCNH4 PROM2 KCNG3 LDHD ANKRD40CL TNFRSF12A ADAM7 SLC5A2 CETN3 CEACAM7 ABCC8 CDKN2D DRG2 MEX3D AKAP6 SEC14L4 LCMT2 KATNA1 SERPINA9 SOWAHC PRODH2 NME8 CSH1 MBOAT7 MALL GLRA1 SRP72 ZNF205 FXR2 NEUROD4 PLAAT4 VDR CCDC71 LMNTD1 LAMA5 MAP2K5 EIF1AX TTC31 FUT7 ESR1 ATP5MJ BIK SCAMP4 POLR2A PDZD7

Column: 41419_2023_5788_MOESM3_ESM.txt--Unnamed_576
Caption: on five independent GBM expression datasets for all the human TFs [33] (Supplementary Table **S2**)  Supplementary Table S2
Genes (160): PIWIL2 CCR4 PTK6 LARGE2 TEC F12 ZNF649 IL5RA VENTX BAIAP2 CCL23 SLC30A2 KRT33B RNF220 IDE PLIN1 SPMIP5 FOXRED2 H1-5 BUB3 ATAD3B TAPT1 APOA1 UBASH3A PRSS33 MEP1B ZFP14 NOBOX TUBGCP2 TMA16 NIPSNAP1 KRT5 TPM4 SCPEP1 PEX16 PCDHGC5 TBL1XR1 FZD9 ATP2A3 EPRS1 USP9X CCNC LRRC75B ACAN PIGL TPO HSD17B1 KCNJ4 CHRM4 L3MBTL1 DNAJA4 SLC39A4 U2AF2 ENDOG BTNL3 CYP3A4 KLHL11 MATR3 ME2 SSR2 KIR3DL1 KAT6A WDR97 ZSWIM5 EDA OR8D2 LILRA1 INSM2 PACS1 BTG3 GLRA3 NOX5 GGPS1 TMCC2 HCRTR1 CELA1 ABCC9 SV2A PDPN ZBTB24 ZNF408 ITPK1 PM20D1 ADM2 FOXN1 ABL2 RPRD2 PTGER1 ZNF468 CHST5 LDOC1 CEBPD VNN1 WRAP53 MAPK9 MRPS5 DIO1 VIPR1 CIMIP2B PDE6D MFNG FOSL2 BASP1 CRY1 IFFO1 TBX4 DPEP3 IL27RA KLK4 TMEM38B BTRC TNFRSF14 N4BP2L1 USH1G TEX13B ZNF335 WTAP TMEM204 SLC6A13 HR REM1 AMN MYH7B NAT8 LYSET JRK GCLM LIMD2 HSPB1 FKBP6 DUX1 IKBKG H2BC12 KBTBD11 IMPDH2 EPHA5 FGF6 ZNF785 NCR1 SLC28A1 CSF2RA STX10 CRHR2 HCRT BAAT CACNB4 CHRD SLC4A5 TAF2 CTSG ABCB9 FAM149A CYP20A1 TSPEAR OARD1 ZFP36L1 MAP3K10 IFI30 OR51M1 MGAT5

Column: 41419_2023_5788_MOESM3_ESM.txt--Unnamed_577
Caption: on five independent GBM expression datasets for all the human TFs [33] (Supplementary Table **S2**)  Supplementary Table S2
Genes (162): NGB IGL NPY2R EDEM2 KCNE2 H1-1 EPHA1 MAGEC3 TSSK2 NEU3 TAF7 DRP2 RNF207 TMC7 CSH2 RHBDD3 RRP1 CDC27 BPIFA1 CRY1 ARL3 CXCR5 HECW1 FBXW7 PLEKHH3 SNX7 ATP5PF TBX6 PYDC1 ADRA1A MACROH2A2 ACAA2 DDX21 SPTBN4 HABP2 SLC52A1 PDIA2 KRT74 RBM28 TEX30 ARHGAP28 WNT5B SLC2A4 H2BC14 PCIF1 GPR21 UCP1 CELF2 PLXNA4 USF3 KRT6B PC HNRNPD SLC23A3 ZNF605 BMP7 OCRL BANF1 FMO2 PIGR CD52 RPS8 TRAK1 TAS2R9 HDAC11 UBA6 NOL12 PRSS1 RHPN2 DISP3 MAPK1IP1L BEST1 MPIG6B SRSF6 ARAP3 DHH CDHR2 TMEM190 TUBB1 HOATZ INSL6 CRCT1 GRK6 PVALB MUC1 RETREG2 MMRN2 ING4 H2AC18 USP49 CUL7 PRKCG BFSP2 MAP3K9 HTR7 RBMS1 HS3ST4 PGRMC1 FCRL2 EHBP1L1 ACD PTGES2 TAF12 DLX5 DSG2 PRRG2 SAXO4 GPATCH4 TNXB SEMA3F KLK14 SH2D1A NR2E3 SERPINA2 TNKS H1-7 NPM1 HSPA13 EZH1 IFT22 FABP2 PLEKHH1 KRT73 ARMC5 BCAT1 NTAN1 ABCC12 CPT1A IFNL1 CASP8 IGHMBP2 MIP FUT9 ACOD1 PKMYT1 SNRPA DIO3 SERPINA6 CCNG1 FGFR4 NFATC1 EML3 ZKSCAN4 ERAP1 PTGER1 HDAC10 RBP3 SLC19A2 SRD5A2 AVP MAPK10 COL6A1 GPBAR1 DDX46 TAS2R13 NKX3-1 SHFL PLIN4 CREB3L3 CADM3 MPO ARHGAP44

Column: 41419_2023_5788_MOESM3_ESM.txt--Unnamed_578
Caption: on five independent GBM expression datasets for all the human TFs [33] (Supplementary Table **S2**)  Supplementary Table S2
Genes (162): PRMT8 NLGN2 HEYL DLG3 ZFP14 EDA2R DRD2 KRT81 LRRC74A KRT6B MUC17 ACE FAM168A COL9A2 DMC1 NAALADL1 CHST8 DCHS1 SLC5A5 PHF20 GFM1 SAMD4B NECTIN1 TBC1D13 ECEL1 PARD6G ANKMY1 LCE2B MFNG ATG7 SLC22A2 SRSF7 CBX5 H2AJ STAT5B KAT6B SLC45A2 IL23A PTGER3 HTR6 SPRING1 APOA4 C16orf78 C10orf53 MOGAT2 GPLD1 SSX3 ZNF804A PPA2 TBX2 BMP2 BSN COL18A1 GPR173 C8G CCDC83 FRMD1 PANX2 RLN1 TBCD SH3RF2 INTS4 ABI1 PLA2G6 RPA3 PSD CYP2A7 DCST1 HPGD TP63 SMPD3 ZNF45 NLRP12 GTSF1L KMT2A FUT3 ITGB7 CASR PDE11A POLRMT SLC5A2 DDX18 ZBTB39 DENR GALC UPB1 ADAM7 POLG SH3BGRL3 SEPHS2 AP3D1 TRIT1 TAF9 MOSPD1 LIMS2 IL16 UBE2B GRK4 ATG4A HES5 NSUN6 NUP50 LENEP CFAP100 P3H3 KY SLC11A1 EXOSC1 TRIM10 PTGDR2 REN PMS1 PLIN5 PHLDB2 CSE1L F5 ZIC3 BRIP1 PMFBP1 ARMC5 HOXB4 HHIPL2 SDHC OR2S2 SYNJ2 GLOD5 TBX10 FAM186B FKBP11 FAM174B KLK12 SLC46A2 PCSK6 LRRN4CL MGAT3 SIDT1 RGS1 MLLT11 HTR1B SFTPB SSBP3 UGT1A6 FXYD1 TFAP4 LAD1 NBEAL2 MAP3K10 PLEKHG6 GPBAR1 NLE1 PIK3R5 SELP BMP8A DOCK7 PTPRF KRT34 PMEPA1 HS3ST2 LIN37 SGCD HOXA3 KCNH4

Column: 41419_2023_5788_MOESM3_ESM.txt--Unnamed_579
Caption: on five independent GBM expression datasets for all the human TFs [33] (Supplementary Table **S2**)  Supplementary Table S2
Genes (158): CYTH4 AVPI1 ZXDB MYO18B ZNF177 HUS1B CLDN18 SELPLG AKT2 BNIPL AGRP VPREB3 TARS1 PAPOLA XCR1 GDF9 CDC42 TNNC2 MPHOSPH9 IL25 ZSWIM6 SEMA4G PHAF1 SH2D3A DCAF8 HEMGN SAFB2 STRADA PITPNM3 DLG3 F2 ZNF768 HRG SLC6A13 RGS10 AGXT THPO ESF1 PLIN4 TRAT1 NRP1 TIA1 GLYATL2 UPF3A ACSM3 EPS15L1 DLGAP3 NIPAL2 YRDC ASAH2B OR7A10 LCK BFSP2 LRIT1 AGPAT2 TAPBPL LAMC1 PURA ZNF410 TBX21 DEFB126 NGB MYO3B CA4 ODF4 SRC KIR2DL4 OTUD7B ZKSCAN4 TRMT2A CACNA1G PNLIPRP1 EVI5 DYSF CCP110 SLC39A6 RARB COLGALT1 SVOP CCDC60 DCLRE1A KLK7 ITPRIP PSTPIP2 UPK1A CDHR1 ZBP1 HFE PRPSAP2 POF1B BICRAL SCNN1D DSTYK SRCAP TRIM55 APOC4 POLG TNXB KRT83 EXTL2 PTPN1 SMTN CYP3A43 ZC3H7B CDKN2C IMPG2 OVOL2 CXCR5 EXOSC1 HMGCS2 HRH3 BIN1 PIK3CG HGFAC VASH2 PSMD12 RHOT2 GLS IL17A PHTF2 SMCHD1 NCR2 HAP1 ADAP2 GBGT1 HYAL4 MMP11 EPN3 ITGA4 RAPGEF4 MLXIPL CDH12 ADAMTS13 RAX CRX SLC12A4 CAMP ELK1 IGF2BP1 MYCBPAP PTPN2 SPMIP2 SNTG2 CD22 SPATA6 AIF1 MYLK3 HCN3 WNT2 BCL2 TAX1BP1 DPPA2 IQCK MORN1 RBMX GP1BB EPHB1 BBC3

Column: 41419_2023_5788_MOESM3_ESM.txt--Unnamed_580
Caption: on five independent GBM expression datasets for all the human TFs [33] (Supplementary Table **S2**)  Supplementary Table S2
Genes (160): LTB4R2 SLC6A5 FCN2 C3orf22 SPRR2B DSTYK PNPLA2 MAGED2 U2AF2 KCNE4 SPAST RAB3D BNIP3L AMPD3 TARS3 BCL2 SYBU SAMD1 MYO18B NAB2 INCENP CACNB2 RSPH6A NOBOX DLG5 THRSP IGFALS SFT2D3 RASSF7 CCDC22 LRFN2 LECT2 ART1 TFF2 TSLP RAP2C PGGHG AVPR2 RAE1 NF2 NPBWR2 ATF6B PKP1 MSMB TCEAL4 LSG1 RSRC2 RHBDF2 MOGS FNDC8 SLC14A2 CNGA3 CDKL1 CAMKK1 NECTIN1 RGS14 KLK15 GATA5 NREP SLC7A10 ACTL7A SLC30A2 PAPPA2 LMF2 OR6A2 CDH7 CELF2 CCNP PGBDF KY PNMT LMTK2 MAP4K4 ZBTB7C HES2 MUC13 DAZAP2 RHAG TUT1 SDHD SEMA3D ZNF32 SCT RNASE4 TONSL APOL1 RELN TCAP ANK1 UPK2 RIBC2 GTF3C5 MAGEE1 KAT6A STMN2 SAMD12 AKAP6 FFAR2 SAMD4B GPR6 FZD4 OSBPL7 GMEB1 TNS1 HNRNPDL PTCRA HHLA1 USF2 ADPGK UBE2V2 SLAMF7 SLC7A7 GTF3C1 FARP1 MFSD6L POLG G6PC2 C11orf16 BPIFA1 CDC25A GARIN3 HR LAMC2 FCAR TRIM9 ACOD1 TRA2A CLDN19 WDR48 SPDEF MMP15 MYBPC2 COL27A1 KCNB2 KDM6B GLYATL1 DSC3 CDC37 SLC6A2 HSD17B2 PADI1 CD300A IL21 WIF1 WNT1 KRT86 NLE1 TBX4 COL1A2 DTX4 TLE2 SMARCA5 SLC8B1 CHRNA10 DGCR2 PLCB2 CKM WWC3 LOX CCKBR

Column: 41419_2023_5788_MOESM3_ESM.txt--Unnamed_581
Caption: on five independent GBM expression datasets for all the human TFs [33] (Supplementary Table **S2**)  Supplementary Table S2
Genes (152): WNT10B SLC1A7 RAPGEF4 SGSM2 DOK4 PRMT1 ARHGAP15 MAJIN USP37 KRT9 FGF6 MYL7 KRT20 TAP2 TCP11L1 KASH5 AMZ1 ALDOB MIPEP SFTPC TBX6 ZNF598 CTSC PHF7 ITIH1 PPP1R16B GHRHR WASF1 RNF113A SCTR PGM5 KLHL14 SCN2B C2orf81 OPTC TAF1C RNASEL PRMT8 PKM FBP1 C16orf46 MYL3 PACSIN3 EPHB3 UBE2D2 TNP1 PON1 NPPB NUP214 GPLD1 PGP CEACAM3 SSH3 IQCF3 DDX54 TCF15 NRIP3 SLC25A37 CTR9 PXYLP1 CIMAP1C POLL ALOX12B DYNC1LI2 ATR TRANK1 PERM1 PHTF2 SACK1B CD5L PKP2 KLK4 CFH KCNMB1 EPM2A KLK2 SCUBE1 C20orf96 TOP2B RSPH6A TRIM17 FGD1 IDI2 CELA1 PKP3 RASL11A LRRC74A MST1R LENEP ACSL4 CD19 UPK3A HTR3C AKR7A2 RYK CXCR2 PTCRA PCDH15 SLC7A10 GTSF1L MCUB USP5 PRODH2 IGF1 AP1M2 ATXN7 FABP6 MAMLD1 RIPPLY2 PSG2 PAPSS2 DOCK6 MED16 HHLA2 PLVAP CDC25C INO80B DNAJC6 ELMO2 FAM222A SIX5 RFX2 LETM1 RNF103 KRT23 HAGHL SH3BP1 ZNF500 NECTIN1 COL3A1 ACOD1 TAB1 CHRM5 ORAI2 AASDHPPT UMPS BHMT MED17 CSGALNACT2 SLC43A3 COPB2 VIPR1 RARA MUC12 TRPV6 HTR7 FAM114A1 ATP6V0D1 KLK14 UNC5B SLC2A13 VCX2

Column: 41419_2023_5788_MOESM3_ESM.txt--Unnamed_582
Caption: on five independent GBM expression datasets for all the human TFs [33] (Supplementary Table **S2**)  Supplementary Table S2
Genes (156): LRRC37B PKP3 XRCC4 YBX2 LGALS4 RUNDC3A LYN SLC35C1 DUSP26 LMTK1 REG1A BGN BPIFA2 COX4I2 B3GNT4 CACNG7 SMPDL3A URI1 OLFM1 GJB3 PCYT1B FAM234B TRIM23 TSPAN32 TCEAL7 ACOT9 PADI3 MYH8 ASIC3 HRH3 ANKRD24 SCN3B NECTIN1 ASAH2B BAIAP2L2 PCGF1 PRRG2 RTCA KLK8 PADI1 SHISA5 TRMT2A RAF1 R3HDM4 ATP1A4 CHST1 CEACAM3 NRG1 RGS6 GPRC5D GLTPD2 POU2AF1 DUOXA2 HMGN4 TBC1D22A FOXR1 MIS12 GNAI3 KRTAP5-8 TUBB1 WNT2 ZC3H7B NPBWR2 TSNARE1 OR2F2 HMX1 ADM2 RRBP1 DKKL1 MYL10 H1-1 ATRN SCUBE3 NTN1 REN DYNC1H1 SCN5A DEFB119 TAPBPL NKX2-8 PLIN5 ABL2 NCS1 TBCD KRTAP5-9 BCAS1 KLK3 SERPINB9 MAP2K3 SLC9A3 NLRP4 ANKRA2 NKX3-1 C8B GRK5 AAMP NHERF4 ESAM SLC7A5 HDHD3 PRODH2 WNT2B CCNT2 NAALADL1 CSMD1 TOP3A LGR5 AVEN CYTH1 ADRA2C CPNE3 CIAO1 APOA4 TELO2 CACYBP PTGER3 ABLIM2 CD300C WFDC1 DNAH2 TRAIP NPEPL1 MECOM PPP3CA SFT2D3 GART CUL4B KLK2 USP29 EED RRP1 FBXO39 ATG10 TMEM158 SREK1 CCNF APOBEC3G TRABD AKT1 TP53I11 PSG5 KRT83 PALM MAPK15 IL1RAPL1 DNMT3A ELOA2 SH3TC1 PANK2 CYP3A43 MTMR1 CD6 KLK12 BCAS4 OR4D2 FIBCD1

Column: 41419_2023_5788_MOESM3_ESM.txt--Unnamed_583
Caption: on five independent GBM expression datasets for all the human TFs [33] (Supplementary Table **S2**)  Supplementary Table S2
Genes (147): KCTD9 MRPL17 ALDH5A1 PLA2G2D KRT9 SEL1L2 KREMEN2 NDC80 CUL1 GPRIN1 SACK1E MOS CDK5R1 NCOR2 TCL1A HGS ACADM GLIPR1 F13B MOSPD3 GDPD5 TRIM17 AKAP17A FSD1 GRIPAP1 PRM3 SUMO2 FOXP3 CREBZF KMT5B EPHA1 FBXL18 CASP6 PDLIM1 PLCH2 ARSB RBP3 NFATC3 TNS1 VPS72 RGS5 TTLL10 WNT6 DMPK WNT7B PAX7 L1TD1 PPM1M GPRC5D RBMY1E IGF1R H2BC14 GABARAPL2 BARX2 IGFBP7 EBNA1BP2 LCN2 BPIFB1 LIMD1 DRD2 WNT8B PANX2 ZC3H15 AQP9 PRUNE1 VGLL1 MYOZ1 MAP4K5 IL5 FOXE1 PTPRJ SDHAF3 SLC5A2 IL27RA SNX27 RCHY1 MAP3K6 SLC13A4 LLGL2 PDLIM4 CALCOCO2 PHB2 RELA ZNRF4 SPDEF SUSD2 BARHL1 PAGE4 MAGEA10 CHRM4 DPH3 GARNL3 ASL EIF3F PIK3C2G SPRN PRUNE2 ZNF2 SLC9A7 FBXL8 RAB3A C8G ERVFRD-1 FIBCD1 AGPAT4 WFDC8 SLCO5A1 SHANK1 HR NTSR1 PSMD4 SHCBP1L LIN7C POU6F2 DCHS1 ABCB9 EPS8L1 CD19 CST7 BRWD1 EML2 NOL4L FAM217A P2RX2 SEC23B CACNG8 ZNF276 TAGLN3 HP1BP3 MYO19 DBP TLL1 ANKUB1 HIPK4 USH1C GRIP1 SLC35C1 NKX3-1 ATN1 RPS6KA1 SLC16A2 CRHR1 RIOK3 GCNA ANO9 ADCY10 TEX11

Column: 41419_2023_5788_MOESM3_ESM.txt--Unnamed_584
Caption: on five independent GBM expression datasets for all the human TFs [33] (Supplementary Table **S2**)  Supplementary Table S2
Genes (158): ABCB7 CDS1 ENPP7 BCL2L15 P2RX2 C22orf15 WNT10B MLANA HGS RAC3 SPAG5 PKLR BPIFA1 CHST5 MT1G TNFSF18 DENND1C PPP1R2C SERPIND1 EIF3I KLK4 PACSIN3 PON1 DYRK1B TSNARE1 KCNK7 CMBL VIPR2 KRT14 PRPS2 ZDHHC11 HTR7 SUB1 TRPM7 E2F2 PDE5A GPR25 RSPH6A VSIG2 TGFBR2 CALB1 TTBK1 MOSPD1 CYP3A43 ATG5 TRERF1 ANKRD2 CD1D DKKL1 LLGL1 PGLYRP4 MICALL2 ABCF2 REG1A ARR3 EFCC1 MISP FCGR2C ADAMTSL1 CLCNKB RBP2 TMEM267 LRRK2 ESRP1 FSTL5 SOD3 TAF1 ADSL IL13 RHOD NAE1 FAM168B BCAS4 DNAH3 UTRN WSCD2 NXPH3 TEX13B BMP3 H3C11 COL19A1 ZNF7 TCF4 ALDH1B1 SFTPC ADRA1A S100A10 MEI1 NKD1 STEAP4 RBM34 EPHA8 TMPRSS4 NAPRT FARSA PPP1R14D RERE ETNK1 GNB1L CCT6A CAP1 ADGRG3 RLBP1 MAP2K7 RUNX2 KHK CBARP NPAT SACK1F LAD1 ZCCHC13 IL17A PTPRN2 PYY TMEM151B SLC14A2 TCL1B RIPK4 RAD52 PSG1 SH3BP1 MTCL3 CFH TNS4 TNS1 VWA7 B3GNT5 PLAC8L1 SCUBE1 ELFN2 MROH8 POU3F1 SRCAP PLAC1 VIL1 ATP8B3 ACO2 SFRP5 PDIA5 ANGPTL7 ARHGEF28 OOEP CFAP47 PHACTR4 OR3A2 GALNT5 ACP1 RAB3IL1 TUT1 HLF C10orf62 TECPR2 ABCC9 KLK3 RBBP4 NUP88 NAA40 RBPJL

Column: 41419_2023_5788_MOESM3_ESM.txt--Unnamed_585
Caption: on five independent GBM expression datasets for all the human TFs [33] (Supplementary Table **S2**)  Supplementary Table S2
Genes (151): ESRRB FXR1 SGSM2 C1QTNF4 SLC66A1 ITGB3 DSE ZMYND10 DGAT2 DPYSL4 STRADA OXCT2 IGSF22 MAPK3 PRDM1 USF3 RHO CDH15 LARP4B COL6A1 IFRD1 DCUN1D2 SFTA2 UPK2 KY SSTR2 IGF1 DEFB125 MLANA ZNF14 TRPM4 IL33 SLITRK5 CLDN4 GRM2 FGF18 SERPINH1 CHD5 TNFRSF13C RTP3 WNT11 SNX27 PRKCE FAM124A CACNG6 SNX13 HTR3B PYGM CD2 ARHGAP33 COPB1 CTNNAL1 SLC12A9 PON3 VWA7 B3GNT7 IL21 SCGB1A1 CAMKMT INPP4B FN1 RAPSN HLA-DOA NSUN6 GDF5 ZNF384 GNAO1 VPREB3 NKX3-1 SPART DYRK1B BRD9 FOSL2 DPF2 KCND3 PDIA6 SAMD10 VAMP5 ZNF747 TCAP FIBP CD40LG NXPH4 SPRN OR14J1 LINGO3 CABP4 TGM1 ANKRD13B NOP56 AP4B1 PYCARD SPAG11B B4GALT7 ANKS1B EDC3 PPP6R2 SEC14L3 NIP7 ZSCAN32 SF3B1 FGF21 C5orf46 PRKACG WNT6 OR3A2 PFKL PRB1 HDGFL1 PLK1 SPDEF LAMC3 PIGG PKP3 ZCWPW1 SH3BP1 LAG3 NUTM1 TRIM46 FNBP1L ABHD17A PLG EFNA2 PTGS1 MYL4 KCNH6 ENTPD2 EDA2R RPL23 IKBKG C14orf180 CELF1 PVR TCP11 C1orf94 ADIPOR2 C22orf15 NHERF4 HMGCR USP33 S100A11 LIMD2 ZDHHC19 SRC SLAMF8 FABP2 ORAI2 PLEKHA6 AIRE BEND6 LYZ

Column: 41419_2023_5788_MOESM3_ESM.txt--Unnamed_586
Caption: on five independent GBM expression datasets for all the human TFs [33] (Supplementary Table **S2**)  Supplementary Table S2
Genes (148): BRD7 MAGEA11 CDH16 HMX1 BOK MPP3 RAB33A ECE2 XPNPEP2 USP14 ZNF200 WDR93 LAMA3 ARHGEF2 ATP10A CDKN2B PSG7 DUOX2 CXCR5 TBXA2R HMG20B KANSL3 IVNS1ABP MYO9B OVOL2 PRKCG RIPK1 CAPN9 SMPDL3A AAMDC LHFPL6 NPHP4 OASL CHRNA3 GLRA1 PRSS12 DND1 RFXAP SPAM1 ACE2 POLH OLFML3 NYX MYH15 MFGE8 MIA RRP1 PHTF2 CRCT1 SMARCC2 FAM170A PLA2G6 UBTD1 ALPG CCDC38 CYLC1 ZNF432 RHO LDLR JPH2 PGLYRP4 EXOC3L2 CALML3 PARP3 TCL1A IL36RN CALY NKD1 FGFR4 RNF167 CCR4 MUC2 MLNR OGFR KLF12 AMN MYCT1 P2RX2 KLK1 PRKACG PLEKHG3 GTF3C4 GMFB GALNT14 CPSF6 ATP8A2 FAM221B SRSF1 PNLDC1 FAM174B MAPK11 SEZ6L RNF121 ATXN2L FKBP6 CABP5 RAB6A ENTPD1 KDM5C CABP1 METAP2 ZBP1 MUC3A CHERP NAV3 CLXN FZD9 PAK6 DOK1 SLA2 INVS HNRNPH1 MTNR1A MOV10L1 NDST3 ZNF79 SLC11A1 B4GALNT3 CHST12 SAT1 USP11 CSGALNACT2 NUTM1 C10orf62 ABHD16B ITGB5 TERT SFTPD GRB14 TTLL10 CA5A CCDC134 CAMK1G SPDEF CPNE7 CCL27 TCTN2 GBP5 ANKRD34A TNC WNT11 DBN1 COPS9 NEU4 TSPO2 PCED1B REG1A WDR72

Column: 41419_2023_5788_MOESM3_ESM.txt--Unnamed_587
Caption: on five independent GBM expression datasets for all the human TFs [33] (Supplementary Table **S2**)  Supplementary Table S2
Genes (146): DACT1 CHST5 CACNG6 ZNF227 AKAP1 GLRA1 PPP1R3A IL22 TACSTD2 CA10 DNASE1L3 SGPL1 C2CD4B MYH15 KCNH6 ITPR3 H3C11 PRL FAM110D WNT6 PIP5K1B JRK TUBGCP4 MTMR9 RETN HFE HOOK1 SCGB2A2 KCNK3 CDSN RIN3 MAN1C1 ADAM11 TEX11 KCNK7 DIPK1B CD3D CISH CYP2B6 OTOF MYH14 PLCH2 LY6D TPSAB1 PLEKHG6 FUBP1 ZP2 ZSCAN2 GAA SEC13 MST1R CALML3 LAMP3 CCN1 TARS2 SEC14L3 ANGPTL7 FAM167B ZMAT4 REXO1 SPACA3 OGA TPGS1 GP2 MYBPC3 CMKLR1 GRAP2 INO80B PRRG2 SPINK5 HTATSF1 PTGER3 MDFI IGL LEPR ADAM9 SLURP1 PDGFRA MAGEA4 CUL3 KHDC3L RNMT USHBP1 EVA1B WNT3 C14orf93 NMT2 DHRS2 DHX34 CA6 CASP14 POU2AF2 MYO15B SLITRK4 OR10H2 ARHGAP32 CACNA1F CSH2 KCNAB1 CNR2 ARID1A EHMT1 ZNF684 TAAR5 TLDC2 FETUB CD109 MRM1 ANKRD49 CBARP MYL10 FBXW2 OGFOD2 SFTPC TF FGA CPA3 TET3 TBX18 ZNF512 H1-6 DUOX2 CTSE TEX261 SP140L NYX BBOF1 CACNA1B AVP ADCY1 SOAT2 AGTRAP GRM7 SCN1B OR51E2 TOB2 CIAO1 PCDHGC4 VGLL1 PSMB4 MS4A12 RORC WIZ IL18BP SLC39A5 PLG

Column: 41419_2023_5788_MOESM3_ESM.txt--Unnamed_588
Caption: on five independent GBM expression datasets for all the human TFs [33] (Supplementary Table **S2**)  Supplementary Table S2
Genes (152): POLR3D IGFN1 ATOSB SLC24A1 CYTH3 FAM110D CR1 SPN MAP2K7 SLC6A1 PDE11A DNASE1 NMUR1 CBLB TEX13A LIN54 BYSL GBX1 MTNR1A LCK CD1B CCDC57 SPRR2G TPSG1 CYP2F1 FNDC8 BCL9 SMCO1 PDE6G CYP1A1 SSX3 SLITRK4 UPB1 TNFSF10 SYMPK CYP3A43 AGXT2 KMT5C SLC23A3 RB1CC1 ZNF219 COX6B2 HRH3 MGAT3 DRD3 SEMA4C MATN4 SCGB2A2 MID2 OSBP2 IGSF9 GZMB CCL23 ATR THUMPD2 ASIP VTCN1 PIK3AP1 PCDHGA11 CLCN6 RTEL1 DRD2 SPTB OSBPL10 MFSD12 SNRPD1 CLPB PSMD13 COL4A3 CRH FGF4 PRLR WNT6 APBA3 NUTM1 SYNJ2 FGF23 GLTPD2 CDC42BPG MLF2 MYH1 KLHL11 DAB2 STOX2 SLC5A9 PCDHGB6 SLC30A2 MYO18B MPV17L HOXA3 SCP2 FPR2 CLIP4 PSMD5 TGM6 CLDN14 SLMAP CLDN15 CENPO NKAIN1 CCKAR CYP26A1 TBX4 ANKRD60 CD22 MET CACNA1D TSPAN1 PHLDB1 BPIFA1 SLC16A10 KLHL22 C6orf120 TNK1 AP3S2 EAPP ZCCHC13 CALML3 LRRC4B RGR MUC4 JPH2 TLCD3B WFDC9 PRKAB2 AQP6 KLHL1 TMX1 ISLR2 ITGA2B KCNE1 LRFN5 QKI CPA2 OPN1SW DDX23 TEX15 RIT1 ARHGEF6 EVX1 NDUFB8 WDR43 SLC27A3 OR10H1 PABPC4 GUSB RPL3 UBTD1 TAAR8 MAP1A MYBPH SIGLEC6

Column: 41419_2023_5788_MOESM3_ESM.txt--Unnamed_589
Caption: on five independent GBM expression datasets for all the human TFs [33] (Supplementary Table **S2**)  Supplementary Table S2
Genes (157): OR51M1 BLM MCF2L MMP15 SCARB1 FGF17 A4GALT SEC14L3 PPP4R4 ARMC6 CXCR5 TSHR TRMT1 SUZ12 ABTB2 TIA1 KRT81 SMPX PDXP OVOL2 RASGRP2 PBX2 SACK1E PLA2G4A LLGL1 AKAP7 NUP37 CBX8 TOPBP1 TEX13A SUN5 PITPNM3 NR4A1 THADA EIF5 PER2 NAPSA LECT2 MUC3B CD164 GJC2 TRIM2 SNRPE ALPG LTB4R APOC4 GPBAR1 LIG3 FGFBP3 CRKL CIMAP1C TMBIM1 ELL KIF5A H2AP TNFRSF25 HTRA3 TFEB ZMYM4 HNF1B PERM1 PDZK1IP1 HLA-DQB1 TGM5 FHOD1 IL36R TMUB1 ZNF200 GKN2 ROBO4 MAGEB2 S100A5 NLGN2 ADCY9 PSG9 ANKAR USHBP1 CELA3A PMFBP1 SPTLC1 SOX21 MROH7 MYOC PMEL TES RPL3L ZSCAN10 CALR3 OPRL1 PTPN22 KSR1 RANBP1 ADGRD2 DRD2 RPS6 MOGAT2 CCL5 BSND RFPL3 RBM15 STMN1 ACSM5 TMEM184C CACNB1 HEYL CELA2B MIXL1 NTN1 PRX MTNR1B MAP3K10 ZYX HLA-A CDK15 ZNF816 PCDHA5 GART SMG5 SERBP1 ABLIM1 NUTM1 RHAG WDR59 HOXB1 RARB DUSP11 LUZP1 TRAK1 CACFD1 SH2D1A RPL22 TEX13B FGF8 KCNIP2 GABRB2 G6PC2 KALRN CYP4F8 MN1 ANGEL2 NAT1 MMP25 MYO15B FKBP1A VRTN EPB42 CLEC10A ARHGEF17 XDH P2RX2 HOXC11 ZFAND1 C6orf62 CD4 SELENON BAIAP2L2 BCL3

Column: 41419_2023_5788_MOESM3_ESM.txt--Unnamed_590
Caption: on five independent GBM expression datasets for all the human TFs [33] (Supplementary Table **S2**)  Supplementary Table S2
Genes (152): CACNA1G ADM2 HDAC11 LMX1B MOS PON1 VAMP3 RSL1D1 TFAP4 PTPN22 LENEP ELL2 NPR3 CCDC13 KLHL22 ZNF507 AGR2 SLC5A7 FMO1 ST8SIA3 CDK5R1 TBPL1 CHIC2 COL27A1 NRAP CDK15 ABCA2 GLYAT PIP4K2B NPTXR SLC16A14 SP6 CD79A FAM135B CACNA1C ABCA7 SCTR ABCG1 SOX15 AMBN MYO1B OR5I1 H2AC4 TEX11 EPN3 CELA3B PLEC PRMT8 KANK3 TACR1 FBXL6 OSCAR COPS8 CPNE7 RPL7A PRSS33 MOB4 ATP10A ESR1 CACNG2 WNT10A CACNG7 RHCG UTS2R PKMYT1 KIF17 ADAM7 ADAD2 LILRB3 KSR1 C4orf17 GNAI3 POLR2K ATOH1 LALBA POLL FCMR SFT2D2 PCLO PPP1R1A SPTBN5 ICAM1 NAMPT DHX34 GCNT3 MYOM1 VPS39 CAMKV CD34 PDE6G SHQ1 RAB3D CLPS C2CD4C NECTIN1 SMARCA4 CC2D1A CDH7 POGLUT2 GDAP1 KCNQ4 MDGA1 HAUS3 OR1C1 RTN4 TCEAL2 SNX5 PPP2R2B C14orf180 MUC5AC SGSM3 SLC6A16 CD109 AMBP SLC5A1 CYP2A6 HOXB8 DUSP8 AKR1C1 SEC14L4 ERG28 LRCH4 SPRYD3 HSH2D OR2C1 TESPA1 RBM26 ZNF436 DPY19L1 CXCL12 RERGL GJD2 XPNPEP2 CST6 HOXA11 SMCR8 DAPK1 C11orf68 USH1C FPGT OPRPN ANK3 SLC66A3 LAMTOR5 SPAST IQGAP1 ZNF468 G3BP1 CCKAR OR10C1 ACSM1 ZNF566

Column: 41419_2023_5788_MOESM3_ESM.txt--Unnamed_591
Caption: on five independent GBM expression datasets for all the human TFs [33] (Supplementary Table **S2**)  Supplementary Table S2
Genes (151): OR1A2 DESI2 ERN2 POMGNT2 VPS53 SPAG16 CYP11B1 ARFIP1 FXYD5 GEMIN4 EIF2A GAPDHS SLC22A16 CTXN3 FUT6 SEMA4G PTGDR2 PRKCE TTC38 LRRC36 KLK4 ITGB6 ADA IFT122 SERPINB12 MPRIP GRK1 TRA CRKL GRM6 PTGER2 B3GNT4 MPL TMEM63C NIPSNAP1 CCL21 FCGR2B CCKAR PRND FAM13C BAALC APLP2 ARHGEF12 SLC6A2 TM9SF4 GMFG STAB2 DCTPP1 ESPN RGL4 TRIM52 CLEC4M IL3RA TREML2 TG FCAR SP110 OR10H2 ADTRP SORBS1 GSDMC TRAPPC9 RCSD1 TSN RUSC2 CRYGN ATP2A1 KIR2DL4 CATSPERZ AGRN ARMC9 CIMAP2 DNAI1 KLHL31 SASS6 MANEAL RPL23A GPR15 UPK1B SH2D3C CACNG2 POU4F2 CNN1 NEUROD4 PARVG POLR2G MLXIPL XKRX ACRV1 SLC23A1 G6PC1 GRM1 PRAMEF12 OASL KRT72 IFT20 SPATA3 PCBP1 SOX12 NRP2 MYL3 TESK2 CALCA LILRA5 KAT8 OR51E2 SGCA SPAG1 TMC5 BARHL1 SRD5A2 GJA5 LARGE1 SGTA AP1M2 DPM1 LGALS4 PTCH2 BPHL RAB3IL1 FAM120C GLI2 IQGAP1 TAF9 PAOX SDK2 CCNG2 RASSF7 CREM SHCBP1 PTCD3 RPL30 LRTM1 ZBED2 SPMIP2 KANK2 SUN3 ULK2 PRSS16 GLRA2 BTF3 LRRC52 CAMP YBX2 TRPM4 HOXC13 LPAR2 TNS4 MAP3K19 MINPP1 KRT33A

Column: 41419_2023_5788_MOESM3_ESM.txt--Unnamed_592
Caption: on five independent GBM expression datasets for all the human TFs [33] (Supplementary Table **S2**)  Supplementary Table S2
Genes (157): ODAD1 OR2F1 MTHFR RBBP4 GUCA1C MRPL42 SOCS2 KIR2DS3 DST CELF4 COL10A1 HLA-DOB FPR3 PTGER4 G6PC2 ZNF771 A4GNT PRG3 HLA-C FRS2 TNFRSF10D YY2 KLHL1 TEX11 AASDHPPT MAGIX PBX2 RAB3A RPL37A RPL15 SPP2 CD163 TMPRSS4 HOXD3 OR10H3 GDPD5 FMO4 ATP1B4 LYPD3 GFRA4 CACNA1D C2CD2L IL26 ANKEF1 LGR5 SYT15 GIT1 PTCH2 ZDHHC19 KALRN THSD4 IGF2BP1 HPX SRSF6 SLC11A1 SHOC2 PPARD STAG3 VAMP2 WDR59 TGFA SMIM7 DYNC1LI2 CD164 MMD2 KCNG3 RBMS2 NFATC1 PPP1R14D NDOR1 ZNF783 AIRE MICALL2 WFDC10A ABCC8 GCFC2 ZC3H7B MPO CYP2A6 MYBPC2 SLC9A2 RPL35A ADGRF1 GSG1 AP4S1 PCDHGC5 USHBP1 POF1B MNMIP1 CRYBB1 TNFRSF12A ACTR3B SPTBN2 CPNE7 ZNF529 STMN1 KIF2A CXorf58 HDAC6 OR10H1 LYPLA1 TRMT1 TEFM RHAG CLPTM1 COL1A1 IL7 STK33 GRAP KCNK5 CDK17 SLC4A1 TSPAN1 CLDN4 SPINK13 TMPRSS2 TTC39A GKN1 RIN3 TPSD1 TGM4 NLRP1 LARGE1 RAB27A MYOC SMG7 CUBN RTP4 IL22RA1 FOXL1 ABHD8 SYNE3 TNS4 NR6A1 COXFA4L3 VWA5B2 P3H1 KLHL22 SLC6A7 TRIM61 MSR1 ARMC9 SOWAHC KLK3 SHANK3 LANCL1 LHX4 DCLK1 DUOXA2 PHLDB1 MED14 PTGER3 BCAR1 SLITRK6 USP14 KCNJ13 NAMPT

Column: 41419_2023_5788_MOESM3_ESM.txt--Unnamed_593
Caption: on five independent GBM expression datasets for all the human TFs [33] (Supplementary Table **S2**)  Supplementary Table S2
Genes (146): C1orf115 SIGLEC7 SIRAL2 SRRT IL17C UNG TFAM CELA2A CACNA1I OMP SLC5A1 RBP4 SRP68 SLC39A1 VPREB3 FZD8 H3C11 ARPC2 CYP2B6 TNFRSF9 PDE9A DGKB OXCT1 SRSF5 RPS4X SSTR3 TSSK3 C19orf33 HRH2 MAGEA4 GALNT1 PLPPR2 CCNB1IP1 B9D2 PTGIR MYL11 CYB5A RALYL ZNF426 TRIM29 FAM171A2 PTCH1 LRP2 DENND1B TP63 MIER2 SP140L NAA15 NUDT18 GLS2 HPX PGLS BRSK2 MYH11 C8A NRAP SLC5A2 COL4A2 DCLRE1C PTGS1 APOA1 MROH2B PADI4 TACR2 NECTIN1 ETV3 CLSTN1 MT1G AMZ1 TDRD12 CFLAR GIPR TLR6 ZNF384 KDM4B CABP5 IL3 C5AR2 HHIPL2 PGLYRP1 GP9 PNRC1 GNRH2 CD22 SNAP91 PRAC1 BMI1 WWP2 ALB MCF2 HDGFL1 CARD9 ABHD6 SAPCD2 ZNF365 MYBPC3 C21orf58 VCF2 E2F2 BIN1 MAGEA10 CHD9 LRRC41 SH3GL3 ATAD3B STAM2 MYOD1 LAMA1 IL21 ADAM28 HERC4 BCL2L10 OR1A2 LHCGR CACYBP SPRR2B GPX2 MYL10 SLAMF7 TTLL10 ADH1C AGFG2 FAM221B AP1S2 SUV39H2 GAST HSPA12B ARFGEF3 FTCD ZNF771 SLC66A3 KCNAB2 MS4A3 ROCK1 ZNF521 DHFR2 ERMP1 CD300A CHI3L2 SERPINA10 CETP AQP8 ACY3 RIMS2 SEC23B PCSK6

Column: 41419_2023_5788_MOESM3_ESM.txt--Unnamed_594
Caption: on five independent GBM expression datasets for all the human TFs [33] (Supplementary Table **S2**)  Supplementary Table S2
Genes (152): RAB3IL1 CTSD SRCAP BCL2L11 SYNE4 MUC5AC TLX3 SV2A FCGR2C MORN1 GLOD5 CEP57 MYO15A AGMAT NPR3 UNC119B THPO KCNAB2 SPINK2 GALNT2 RASA3 CHRM1 EQTN APOBEC3G CCL27 COL4A1 DDX52 EFCC1 SRGAP3 ODF1 PPP2R5E CARMIL3 CDS1 HCAR1 PNPLA2 ZNF45 TRIM10 TWF1 CYP1A2 IL25 AMHR2 RPN2 TRAPPC9 NF2 PTPRH DUX1 OR2F1 NEUROD2 IKBKG TRIM14 LRRK2 MADCAM1 COL19A1 SCTR SOFU1 ADAMTS7 ARVCF MTMR14 FAM111A USP19 NOX4 INHA B4GALNT3 AP1S1 MASP2 TRAIP CCDC120 HMCES SERPINA2 ZIC5 TBX4 ECE1 ZNF22 RPS13 PDE4C TTC31 GABRR2 MYH2 MYT1L SACM1L RNASE1 IVD GHRH BANF2 TEAD2 TMPRSS4 TMEM59L TNNI1 PDCD10 LHX3 C4orf46 KIRREL1 OPRM1 IFT74 NDRG3 JPH3 PILRB AGPAT3 ASIC3 CENPB ZNF467 TRIM67 SEMG2 CATSPERG PHF1 BRSK2 SH2D3A TULP1 CSNK1G1 NAE1 FFAR3 ECEL1 SLC5A5 LRP6 PRRX2 XPNPEP1 GFI1B ANTXR1 TSGA10IP TPM4 ORMDL2 AUNIP IQSEC2 BCL10 PRRG2 CSF2 SIM2 ANKRD26 ELOVL7 SLX4 PRAMEF12 CBLN1 CACNA2D4 GSK3A NECTIN1 DOCK9 CEACAM6 ABCC8 CCL1 METTL22 ARHGEF16 SIGLEC9 COPB1 GALNT14 CPA5 MTA3 OCA2 SRC HRH3 ST13 ZNF208 MROH9

Column: 41419_2023_5788_MOESM3_ESM.txt--Unnamed_595
Caption: on five independent GBM expression datasets for all the human TFs [33] (Supplementary Table **S2**)  Supplementary Table S2
Genes (150): HSD11B2 GPR61 CCIN ZBTB7A UBE3A AMACR CDHR2 HLA-DPA1 GSTA3 SLURP1 NOVA1 LILRA5 SMPDL3B CIDEC MTG1 ELK4 MINDY3 PNMA1 SLC17A9 EPPIN ACTL7B TMBIM4 ZNF474 BMP3 OR10H2 DAPK1 BAIAP2L2 ITGA9 NRG1 CLEC5A GRK2 NPR3 CPAMD8 LAG3 GRAP2 NECTIN1 MCF2L2 TMEM43 CYP2A6 TNFRSF8 CYP2C9 FN1 MYOM2 OOEP BHMT KANK3 CIMAP2 KLRG1 ATXN2L MMP17 CASR CACNG6 FBXO28 UTS2R AQR UBE2E1 CTDSPL RASL10B FBXO11 ARMC9 PLOD3 RARG CD3G PLA2G4F C10orf95 PLA2G12B MYORG USHBP1 TMPRSS4 JRK ZSCAN1 TENM2 MED16 LCT CASKIN1 VPS53 LILRB3 TAPT1 LPIN3 HNF4A IMPG2 PLEKHA4 CDCA7L MYO7B SSX3 SHMT1 TACR1 OPRM1 GHSR WDR5 KNDC1 SIRT5 SH3GL2 ZC4H2 ARHGAP44 DNA2 ISM1 CNGB1 CD58 OR2F2 PLAC1 ZPBP XDH LACRT PAK4 SMAD3 SUPV3L1 KCNG1 SPDEF TMEM63A NEUROD2 SLC9A5 ZCCHC18 FKRP CEACAM1 TM4SF4 SLC6A2 CPNE5 AHSP TMCO1 CCL21 PCDHA5 TUBD1 GMIP CXCR4 GFRA4 PRDM11 AMZ1 MEF2D PRX PNCK SEC24D DERL1 HPRT1 MC5R PFDN5 NMD3 OR7C1 SYT15 DDIAS TECTA MTF2 CRYL1 WDTC1 REXO2 HHLA1 NKX6-1 TBX5 CCNL2 ITGBL1

Column: 41419_2023_5788_MOESM3_ESM.txt--Unnamed_596
Caption: on five independent GBM expression datasets for all the human TFs [33] (Supplementary Table **S2**)  Supplementary Table S2
Genes (143): KLK13 NOTCH4 EXOC1 MYO18B TNFRSF10D PKIA H1-3 CREBBP SERPINA6 IL17C MAB21L2 APOBR CTDSP1 ST8SIA3 LGALS2 TM4SF5 INSL4 TAF5 CD209 MED28 GRHL2 GALNT16 PXN SQSTM1 ENAM FGF17 TSNARE1 PATZ1 SEMA4F KMT5C GSTM5 TSPAN7 RAI1 ORC4 P4HA1 PDE4DIP SPATA16 ATP12A PDC ATP10A CREB3L2 AMN1 CHST3 PTGER3 CCL22 ATP2C2 LIM2 IKZF5 HMHB1 EGLN2 SLC28A3 MCM3AP PRSS16 ZNF343 TRPC7 GIP MTHFD2 SLC6A4 IQCF6 FKBP11 ACOT6 MAP3K3 NCK1 KLK11 CARMIL3 PIDD1 ETAA1 EPB41L1 KCNV2 MAS1 LTO1 AGXT DISP3 LPXN OR2J3 ATP6V1C1 RBBP9 CTCFL VWA7 COL6A1 TNFAIP1 CYP2B6 PARVA FOXL1 ITGB7 ATP11B SENP5 USP49 CDHR1 C20orf173 ZNF407 DGCR8 RDH16 BARHL1 DYNC2I2 NYX EPS8L3 FKBP8 KMO PRPF38B RPS6 HERPUD1 OR3A2 SLC17A3 DCSTAMP RAX HSPB3 MVD STAG1 PGPEP1 NOBOX ZC3HAV1 GUCA2A VIPR2 SIRT4 ZNF518A ATG5 ASRGL1 ACAA1 LCT PHEX SEMG1 IRF5 ARSD CSF1 ZNF160 CST3 GDAP1L1 PCDHA9 PLA2G2F PRDM13 OXA1L CYP2A13 GPR173 SLC26A1 CXCL17 TBC1D10A FHIP1A KLHDC2 TCL1A TM9SF1 PTPN6 GLP1R

Column: 41419_2023_5788_MOESM3_ESM.txt--Unnamed_597
Caption: on five independent GBM expression datasets for all the human TFs [33] (Supplementary Table **S2**)  Supplementary Table S2
Genes (144): NGB CAPN7 KLHL5 NFATC2 GIPR ZNF771 IL36RN SLC6A4 CHP2 TCAP PRDM8 MEGF6 GNAS SNX3 TRAPPC9 NABP1 FAM181A PRG3 PMEPA1 RTKN2 IVL MLXIPL KCNH6 SLA2 PSG6 CCT2 CFAP95 GPR21 RIPOR1 AGXT N4BP2L2 SLC28A1 DHFR KLF1 RDH8 KCNB2 FAM50B WRAP53 CMKLR1 PRSS55 TMPRSS13 SLC6A13 NEGR1 LTBP3 KRTAP17-1 PTH2R ACOD1 MOB4 NOX1 SUN5 NUTM1 PIGZ AKAP11 CHMP2B KMT5C PERM1 IL2RA CEACAM3 WNT3 CYP4A11 EDEM3 ELOA2 BLK CA12 CHD5 MST1R MASP2 SERPINA1 CASP8AP2 SRSF2 CIITA ATP1A4 SGCD AMBP TFF2 OR2S2 OR2J2 CDK3 VAMP2 GAD1 MTAP DNMT3L NMRK2 NPFFR1 IP6K1 GPER1 CEACAM1 PCDHGA1 SFRP1 METTL9 OPRM1 CAAP1 HES2 RIPOR3 CCDC134 SPSB1 NDEL1 SEMA3G TOX PCDHB1 APCS CCT5 NRXN3 ARHGAP29 GSK3A DLGAP1 SLC39A14 ZNF221 LYPD5 TCL1B NSF ARMC6 NEU3 ELK1 P2RY11 S100A14 LECT2 ARMC1 NCAM1 TEX13A MC2R TMC5 OSCAR CD22 PLA2G2F SMCHD1 HSPB7 AAK1 STS SPHK1 TCF12 NPC1L1 PTPN12 RO60 MNMIP1 TH HAUS3 NGF LIPF ZNF83 AKR1C4 PLAC1 CYP2B6 ANO2

Column: 41419_2023_5788_MOESM3_ESM.txt--Unnamed_598
Caption: on five independent GBM expression datasets for all the human TFs [33] (Supplementary Table **S2**)  Supplementary Table S2
Genes (148): MADD TRIM17 PPP3CA FTCD RBM34 SFRP5 SIT1 CD5L RPRD1A NOVA2 TNS2 SFI1 LGALS4 IFITM3 PLCL1 SCNN1A HGSNAT NPR3 TUBB TEX11 SPMIP3 TBL1Y BOC NRL MYOD1 AGR2 KLK13 RPL3L TP53I13 SCPEP1 PRAMEF10 IFNL1 SLC25A42 ANGPTL7 TP73 DUOX2 UNC79 ZMYM6 UPK2 NAA11 LTB4R2 IKZF1 PTGER4 ARHGEF28 RIC8A TSPAN13 FIBCD1 SLC34A1 INSL3 SRI SLC10A1 BRF1 BARX1 TREH HDAC6 SSBP1 PLXNA4 CASKIN1 PRKCQ REM1 WWOX HCN4 TRRAP SUCLA2 CANX ANKMY1 EPHB1 GDF11 TRIM46 TP53TG5 GRK2 OTC PERM1 SLC5A5 RDH14 INO80D HLA-DQB1 ZNF236 TTC22 CACNA1I SGCD ZNF771 AMER3 KCNK6 OLFML3 A2M MRPL9 IFRD1 CXCL16 NPR1 ALKBH4 GPR68 NTN3 KCNQ1 GJC2 MPL TPO MATR3 ARMC6 MDFI PF4 OR2W1 FLYWCH1 HFE CST11 SLC22A7 SPATA31H1 NEUROD6 C1GALT1C1 PRM1 LMX1B CCDC9 ABCD4 SERBP1 CYP4B1 MCOLN1 PDCD1 CHRM2 KIR2DS3 MERTK SSBP3 SPHKAP CRACDL HES2 SUCO SLC34A3 STAB2 CNOT4 NOTCH2 IHO1 UBQLNL FXYD3 NTRK1 ASPG AMHR2 TMEM158 TECTA CAND2 PLCXD2 TMEM53 HMGCR TCF21 FGF9 GLYR1 DLX2 THTPA TACSTD2 ASF1A

Column: 41419_2023_5788_MOESM3_ESM.txt--Unnamed_599
Caption: on five independent GBM expression datasets for all the human TFs [33] (Supplementary Table **S2**)  Supplementary Table S2
Genes (143): ASPA KRT9 AMPD3 NPHS1 TBX4 SFT2D3 CD86 ASNSD1 LLGL2 SRSF1 ZBED4 TMEM63A ADGRL1 CTSL NUP133 KIR2DL3 MUC8 TMEM176A PEX5L MTSS1 AGR2 TMEM51 HIC2 PYGL ATP12A SMR3B DUSP23 CCDC33 ODAM CCL21 C15orf62 SLC44A4 EPS8 CEACAM19 CYP11B1 SCN2B GLP1R WNT10A PROC NIBAN1 SLC7A13 TERF2 CACNA1G FAT2 MLANA STK32C IVL KCNC2 CDH22 SLA DEFB129 CARMIL2 BCL2L15 HR SLC22A7 SPATA2 MMP28 TP53AIP1 ELK4 FTHL17 SBSN SYMPK PRKG1 PANK2 COL14A1 MALL DLK2 RAD52 CHD9 RASL10B PNMA3 CHTOP CENPQ PLA2G3 HAGHL CCDC68 HSPA12A ZC3HAV1 PPP3CB IFNA21 ATP4A GCSAM HROB CSNK1G1 LRRN2 OR7A17 RRP1 CYP2A13 MON1B ABCG8 RPP30 TREX2 IL22 HUWE1 PLXNB2 RPS6KB2 MEP1A MMUT SCARA5 GPR21 DYNC1LI2 PRKD3 MORN1 CHRM5 ARAP1 TUB LIMS2 BRDT ATP8A1 ADGRA3 EBF4 E2F1 AKIP1 TMPRSS11D PDE3B ZNF335 RGR FUS HTR1A FGF8 SIRT2 BRD8 OVOL1 KLF12 CD6 ADAMTSL3 PTPRT FPR2 ZNF468 ZNF414 TCL1A TG NKAP CYP4F12 ARPC5 DGKH ZNF112 ZSCAN10 PRAMEF12 MYH9 NRXN3 ZSCAN32 USP36
